Paper: PMC11116237 (part 2 of 2)
Source: Rummagene, which extracts columns of genes from supplementary tables. Genes are given as human symbols even where the study used another organism, and not in the table's order.

Column: 11010_2023_4779_MOESM15_ESM.csv--elements
Genes (1225): C2CD2L, WDR31, SPAG1, FMO1, SHC4, SLC10A4, RAP2A, HK2, UPP1, PCOLCE2, SCUBE3, RHOU, GMDS, THEM6, C7, NFKB2, CD80, RC3H1, ATP8A1, PTGFR, GCLC, ETFDH, RSAD2, NAP1L2, TRPM2, IL2RA, NGF, CXCL6, CSTA, SCNN1D, LRIG1, RAB3A, CLCN3, NT5C2, AARD, KLF4, HHIP, MUC16, NOTCH4, UACA, S100A5, CAT, SEZ6L, ZDHHC21, BCAT1, GARIN5B, CEMIP, NABP1, TFRC, LNX1, TOR4A, ANKRD33B, ADCYAP1R1, VNN2, CLEC10A, BAX, WIPI1, TMEM256, ANKRD12, MMP1, KNG1, PHIP, ZFP3, CFAP119, PRNP, PIRT, MICALL2, INHBB, LHX6, FIBIN, TLR8, RERG, ADM, MMP9, IL6, PTCH2, NBL1, ATOSB, MFSD12, CPEB3, KCNF1, SERINC4, TSPAN9, TNFSF13, MYB, IL7, NDRG1, FBXL2, UBASH3B, PKD2, BDNF, LAMA4, CTSD, ANOS1, KLHL32, WHAMM, SLC43A2, TNFSF9, SERINC2, TLL1, APLP1, TEX2, LRRN4CL, COX17, PTX3, CCL1, MFAP3L, TRABD2B, ATP6V1A, SLC16A2, SLC1A1, MOGAT2, NFKBIZ, ENOX1, WNT6, MALT1, CST6, TICAM1, FMO3, NINJ1, ISG20, AREG, RELN, APP, SLC31A2, EYA1, EXTL2, TINAGL1, SLC23A2, SEMA3F, LRRC8D, ACHE, ATP8B4, CPEB4, HACL2, ESM1, KMT2E, JAKMIP3, RAB27B, IDH1, FTH1, DOCK9, SLC4A11, MSTN, CASP1, BCO2, BMP6, CITED2, PTPRU, ADAMTS7, UBE2L6, BIRC2, PDE4B, BICD1, PRR5L, NBEAL2, DNAJC6, SLC2A6, SLC20A1, MAML3, PHLDA1, SAMD5, TRIM7, ADGRV1, CNTN1, TRAF3IP2, NFAT5, TNFSF4, GSTT2, FCER1A, PPARA, B4GALT3, GBE1, GRIK4, SLC43A3, TBC1D2, CREB3L4, PANX2, MYOM2, ENPEP, VAT1L, CEP170, DPYD, GGT5, SYT7, NEFH, SASH1, NR3C1, PC, NIPAL3, FOLR2, SCGB1C1, GLCCI1, CEBPB, DCN, TNFRSF9, PDE5A, SLC11A2, MYH3, KYAT1, HOXC4, EP300, PHYHD1, PI15, ADGB, SPRED3, AGR2, SEMA6D, HRH1, LGALS12, ADH7, ADORA2B, MYL4, CA2, GSR, GDF15, NFKBIA, SPINK9, EDNRB, CCL3, TECTB, ACTL7B, ICA1, RPA3, KCNN4, TNFAIP3, MFSD2A, FER1L6, NHSL3, NPTXR, SDC4, WBP1L, SECISBP2L, RAB7B, PLA2G4B, DOC2A, STS, HOXC6, ATP6V0E2, CSN3, IRAK2, KCNN3, FST, FXYD2, PANK1, USP45, FGD6, PPBP, ABCB4, CD302, FCER1G, HTR7, CSAD, ANTXR1, RAB13, NQO1, PLAG1, ADCY8, ZC3H12A, CAGE1, RASSF10, FGR, DBP, TPD52L1, EBP, PRRG4, ALDH3B1, PTGS1, SLC16A3, SBSN, PEAK1, PDK4, ALDH1L1, PLA2G7, DTX2, PARVB, AMPD3, IL33R, PDE4D, CADPS2, CBX7, MBOAT7, USP18, GCH1, DMRTA1, ETV4, MEFV, CYP1A1, ITPKB, FAM217A, HRCT1, MSLN, CFD, TESPA1, PITRM1, GNA14, H4C2, G0S2, GJB3, ECI2, POR, DDIAS, STARD13, HORMAD2, AKAP6, TWIST2, ABCA1, LPCAT2, DHRS3, ERFE, SLC8B1, SLC27A6, TM7SF2, SEMA5A, RFX8, CCL2, CYP4B1, LMOD3, IGFBP5, RASGRF1, TAFA5, GMFG, BTG2, SLC16A7, PTPRE, NEURL3, FMNL1, RECK, ALDH3A1, HCAR2, PEX26, MFSD6, DHTKD1, TCF7, ADAMTS4, NFKB1, EPAS1, FAM227B, PUDP, PF4, PNPLA8, FOLR3, DLL1, PLA1A, CA4, TSHZ1, CD44, RGS9BP, CYBA, CEMIP2, HYAL1, PLEKHN1, EDIL3, PDE10A, ITGB3, MGAM, CXCR4, GSTA1, KREMEN1, NLRC4, SLC24A4, GLUL, CYP1B1, SP8, ECM1, DSCC1, KANSL1L, GRIA3, EREG, RNF145, TGM2, TTC7A, ADIPOR1, DGKK, BAMBI, RASA3, MTHFD2L, XYLT1, KDM7A, ARL4A, TMEM150C, SLC13A3, CGRRF1, IL11, GCLM, RIPK2, CLEC4E, RUSC2, CPEB2, ALAS1, PTGR3, XKR8, TMEM179, PLTP, ATP6V0D2, COL8A1, SGIP1, SLC16A13, SAXO1, BLNK, SPP1, SLC31A1, OLFML2B, KCNJ12, FDCSP, EPHX1, HSD17B3, NFKBID, STAR, IL21R, UBE2D1, RAB11FIP1, INO80D, NEU1, CYS1, SNRPN, PLSCR1, CRLF2, SLC6A2, SMPDL3A, CDH17, AKR7A2, NPL, INPP5D, CD46, VEGFA, TMEM37, MAPRE2, LMBRD1, ADAM8, PKNOX2, ABL2, BSN, CPT1A, MOK, PGM1, SOX5, CPM, TLR2, PKM, SOWAHC, TAMALIN, TDRP, ICAM1, ITGB8, ASCL4, RGMA, SLC15A3, ABCC5, SLC11A1, MACROD1, IL1R2, UBE2S, MAP3K8, ELMOD1, PRR16, ETV1, KDM5B, ACOD1, RFX3, ABCA2, CNNM2, VEGFC, MMP12, AHI1, MNDA, IER3, SLC35F6, PPM1H, OSGIN1, GRAMD1B, ERO1B, BASP1, TXNRD1, SMOC2, COL28A1, ADAMTS5, ARHGDIB, CREBRF, CASQ1, SOD2, ARTN, ST8SIA4, LCN2, CLIC2, MMP8, EVI2A, LCOR, FERMT1, TAGAP, P2RY1, SACK1H, ICOSLG, LAMA2, ELL2, EDA2R, RBPJ, SERPINE2, PIM2, IL13RA2, RASGEF1B, P2RY2, SAAL1, TMEM238, PLA2G4A, TOMM7, NPY, MGP, KIF6, RHOBTB3, S1PR3, SLC30A1, GINM1, ADAMTSL4, DNAJC12, CTNND2, GAREM1, PLA2G5, ALDH9A1, CD40, DYNC1I1, CCDC92, HOXC5, GCHFR, RXFP1, MITF, SLC16A1, CAPSL, SLC46A3, VPS13A, FGF12, FAM219A, BRSK1, GCNT7, HIPK2, CHDH, CXCL2, ETHE1, GSAP, ARL11, TAF9B, LENG9, FEM1C, IL4R, LRP12, PANX1, CCDC81, CCL20, TBC1D9, RRAD, NHERF1, CDH13, H1-1, PPL, CSF3, PPP1R3F, PAPPA, CSF1, BHLHA15, HERC3, DOCK8, ENO2, ARHGAP27, IL13RA1, EMID1, IKBKE, ARL5C, ERMP1, STX11, RNASEK, ROGDI, SLC16A6, NEO1, ZNF579, TNFRSF11B, TMEM200A, LILRB4, SCIN, PNKD, GPNMB, ITGB6, PLAAT5, UBE2K, ANKRD13D, XTBD1, TMEM268, OASL, RHOBTB2, GPRC5D, TNF, SALL2, PRDX1, NYNRIN, KAT2B, FRMPD4, SOX15, LYN, ZDHHC14, SAT1, SGTB, ZNF219, CYP7B1, CLU, EXOC6, LRRN2, LMLN, PAPLN, MLKL, BTG1, LCTL, GK, GPR26, RORA, HS3ST1, MMP10, CPED1, HEY2, IL12A, MMP3, DCK, IL10, PI3, RDH5, NTN1, GREM1, TGFA, ECHDC1, AIFM2, HVCN1, WDR86, MAP4K4, SLC1A2, IL4I1, COL4A4, CFAP161, REM2, SLC18B1, MUC19, ZFAND2A, FAM234B, A2ML1, DCHS1, RND3, SLC2A1, SLC7A2, AVPR1A, BMP2, CTNNA2, ADD3, TCIM, RPS6KA5, POU2F2, PLD1, MGST2, HHIPL1, RBM20, AGTR1, WNT5A, NAB1, POU3F1, BCHE, CPA6, ATOH7, PTAFR, SLC12A9, UMAD1, SLC6A12, CFAP57, PLCB1, H1-3, SALL1, PCP4, DHX58, GPR18, CRIM1, RPS6KA3, SLC35B4, LPXN, SCARA5, WNT9A, EGLN3, SCML1, RGS9, MEIS1, PRKAR1B, EHF, KITLG, FOXC2, AGPAT3, GPAM, SMURF2, C1QTNF7, SLIT2, RORB, EAF2, LTK, PPFIBP2, MTCL3, CX3CL1, WDR17, CHST15, GPSM3, MED12L, GEM, LMBRD2, B3GALT4, SLC7A11, ARAP3, P2RY6, TNFRSF8, LIM2, SLC29A4, DYRK3, FAM131B, CP, GOLGA7B, VAMP1, GAS2, ZBTB43, KDM3A, ABCA13, TLNRD1, PTK2B, KLF15, CA7, ANTXR2, ITGA2, AGTRAP, PLA2G2A, STC1, SP6, RASGRP1, SBK2, LMO2, MGMT, POGLUT2, GDNF, LHFPL2, MT2A, FAM161A, PFKFB3, MARK1, ANKRD22, ARID3A, KCNQ5, VCAN, MMD, FRY, MYBL1, FADS2, NOD2, PHYHIPL, CCNG1, MMP17, NR4A1, LIPG, SMAGP, UAP1, CXCL8, SLC39A6, ACO1, CITED1, ADCY7, SORCS1, SYT17, BMPER, BACH1, MACC1, SLC25A27, ATP7A, CD83, CCL7, CRYGN, NRG1, POLM, FOSB, ADRA2A, RSPH9, CDKL2, NOTCH2, SNAP25, SCD, STRIP2, CMTM8, MYO7B, ADGRL2, SIPA1L2, CHST11, ZNF697, LTBP2, CD86, FAXDC2, ACSS3, ANK3, MCTP2, STK35, FOXC1, MATN3, NR1D1, HIVEP1, SLC7A8, ASPNAT, CREG1, FBXO47, CH25H, PTGDR, DEPTOR, ANGPTL4, ACKR4, RBM47, YIPF4, UNC13A, FTL, TGIF1, PRDX5, OSGIN2, DNAH10, DNMT3L, MCUB, TMED4, PTGDS, ACAT2, TFAP2B, BLTP3B, EDNRA, SHC3, PREX1, PTGER4, TBC1D8, PHETA1, PIK3R5, TAT, PNPLA2, HMGN3, RAP1GAP, ARHGAP22, ZSWIM6, TGFBR3, FLRT2, SLC19A2, TSPAN12, CLCF1, CADM1, GNRH1, NUCB1, TSPAN8, SLC45A3, TSPAN5, GNG12, THBD, ADAMTSL1, LY96, TBX3, PLXNC1, FIGNL2, GDPD1, SLC39A14, ZIC2, LRRTM3, CYTIP, CD68, LMTK2, WNT2, TSPAN13, ENTPD3, FLRT3, GSTP1, GFI1B, CSPG5, SMURF1, PTGR1, PPFIA4, KIFC2, DLGAP2, GRAMD1A, OTUD3, ICAM5, HGF, LPCAT4, MEDAG, MDM2, LNPEP, PSEN2, IL37, ZMAT3, TMED5, TRAF7, MEOX1, NTN4, TM6SF2, AOAH, PIR, PDZRN3, WHRN, JADE2, ABCA3, STING1, RHBDF2, IL17RB, ABHD3, EDN3, SAA1, CACNA1C, CCDC141, S100A8, ZSWIM4, ZC3H12C, FURIN, TTC39B, IL1R1, CLSTN3, HPX, TP53INP1, SLCO3A1, DAB2, ATF3, ENPP4, IL20RB, SMOX, NFKBIB, SLPI, ORAI3, LIMD2, CFB, GALNT15, GLP2R, RAB32, COL7A1, PLPP4, TNIP1, TFAP2A, BIRC3, HAL, HYCC1, GLIPR1, KCND2, RALGPS2, ATP11A, JAM3, RBM38, FGF7, COL4A3, FOXN4, MAP3K7CL, PLXNA4, TBC1D22B, ASAP1, GPR85, NLRP3, ADAMTS8, HTR2A, PLAT, ABCG1, TMEM131, PSMD10, RAPGEF4, NFAM1, ARHGAP8, TMBIM1, RAPGEF5, IFNGR2, MAFA, GDF6, MAST4, TXN, CXCL3, CHPT1, NAPB, LDLR, PVALB, NRXN2, CDKN1A, MS4A7, RTN4RL2, BNIP3, TNXB, FAM20A, HCLS1, HMOX1, FADS1, CA12, GREM2, RHCG, ENTPD5, RALGAPA2, RAB39A, SV2C, CTH, STAP2, ASS1, FGF10, NANOS3, BFSP1, RDH10, RCCD1, ANGPT1, SLC66A1, CRISPLD1, MELTF, MAFG, IL18, AEN, GPR146, FCGR2B, TBC1D21, C5AR1, CREM, SGSM3, RET, CSF2, TP53I3, PROCR, MMP13, KIF26B, ANKRD33, NIPA1, ZNF461, MSR1, VEGFD, SMPD1, UCP2, SLC22A23, MXD1, ASTN2, SH3RF1, USP53, CTSS, LYPD3, KISS1R, SRXN1, SLFN14, BATF3, ARSJ, IP6K3, NAAA, IRAK3, SLCO4A1, GRIP1, PTGIR, CCN6, HPSE2, ANKMY1, PHACTR2, GGT1, FNDC4, RIGI, IL27, MMP2, TRPA1, EGFL6, SYT11, ATP6V0B, SGPP2, TMEM196, GPR88, GDA, NPTX1, OLR1, CKB, CTSC, S100A12, TYRP1, TMC4, ACVRL1, MLLT11, INHBA, PITPNC1, HAUS8, GGTA1, COBLL1, IL1A, ABCC4, TGM1, CDK2AP2, SLC47A1, DUSP1, ITGA7, JMJD7, CFH, CDC42BPG, CD55, SNAP91, ACAA2, CHST12, MGARP, POMGNT2, PTGS2, CASZ1, SOCS3, ARRDC3, SCN1B, CCDC87, NOS2, SBK3, AKR1E2, PLET1, VAV3, RCAN2, CD82, CCL5, LAMA5, PLK2, CPEB1, RTN1, ZEB2, GABRE, SLC25A45, IGSF9B, TMEM190, RASL12, WLS, PLPP3, TNFAIP6, MYH14, TMEM108, ACTR3B, BID, BANK1, ITIH5, TKT, PPP1R3C, CDKN2B, TMEM150B, CPNE8, GPR84, SLC39A8, THYN1, FBXO2, FOSL1, LIF, HMGA1, DENND1B, SQSTM1, ENPP2, CSRNP1, JPH2, BAIAP2, ANGPTL5, DEPDC7, CXCL16, LRRC8B, ARHGAP42, KCNK5, GSTM1, SCN9A, CEP85L, TBC1D13, DHH, HSPA4L, IFI6, CYP39A1, SNX9, RAB20, CXCL1, IFNAR2, UPB1, MAN1A1, NR2F1, SRGN, KCNT1, DRAM1, CYRIA, RENBP, MSC, CXCL12, WNT11, RYR3, BMX, NAMPT, CNNM1, PAQR8, CCDC68, IER5, ITGA8, S100A9, AKAIN1, KLKB1, KIAA0408, DCBLD2, BLVRB, RELB, RAB26, GCNT4, TSC22D1, PRDM1, CCL22, TMEM62, PLEKHS1, KMO, RAB5A, ORM1, PPIP5K1, PCSK5, NR4A2, RESF1, ENPP7, CD93, ITPK1, CHST2, ST8SIA5, VWA1, PTGES, FDPS, LCA5, ADORA2A, STAT4, TCP11L1, ABHD4, MOCOS, MTMR7, PNMA2, OSM, SAMD10, MAFF, MYL1, SPRY3, DRAXIN, HMGA2, IL1B, LRRC32, SLC25A37, RGS16, HSD11B1, BCL2, C3

Column: 11010_2023_4779_MOESM16_ESM.csv--genes
Genes (509): ADORA2B, NUF2, KAT2B, MIS18BP1, IL17RE, CSF3, SORBS1, ECSCR, CPEB1, GPR88, TNC, ERG, PXDC1, PRR16, SRGN, GIPC2, SLC38A1, GGT5, SPRY3, SAA1, CLCN3, ZNF385D, CCL13, GLA, KNL1, TNFRSF1B, MAPRE2, GREM1, A2ML1, KDM5B, POLA1, MGP, PROKR2, FGF2, RAB13, NOVA1, PTCHD1, TNIP3, NRCAM, LPCAT4, PLK2, KIAA0408, MNS1, FGF10, PTX3, LYVE1, RGS17, SOX8, GSDME, MS4A7, PDE5A, TCEA3, RAB39A, ANKRD44, ENOX1, TNFRSF13C, NTM, IL1A, ALS2CL, IFITM5, OSM, WIPI1, SMURF1, CTH, LMOD1, NGF, LMO2, CWH43, STK38L, DEPTOR, SP6, HTRA3, PRKAG3, APP, GHR, SOX9, MFSD6, TNFSF8, COL23A1, IL17RB, TNFRSF11A, ENPP5, TLL1, RNASE10, PCOLCE2, IL7, DPP6, MUC1, SGPP2, BRCA2, BIK, MED12L, RNF144B, EIF2S2, PPBP, ACAT2, NFKB2, DDR1, KIF18A, ENPP1, CNTN1, BRIP1, SCN5A, SCD, CHRDL2, TIMD4, PPIP5K2, APLP1, RAB27B, KLF1, FLNC, YIPF4, WNT6, RASGEF1B, ADAMTSL4, SORBS2, PDE4B, FAM184B, GNA14, SOD2, CENPC, PLEKHS1, CXCL8, SAT2, NUPR2, PPFIBP2, ZNF367, CNNM2, PNKD, FBXL2, IQGAP2, IFNGR2, TNFAIP3, C1QTNF3, CACNA1I, SLC18B1, EYA1, ADD2, POC1B, CDKN2B, CP, PREX1, MMP3, IFNAR2, CABCOCO1, GPRC5B, UMAD1, WNT11, PAG1, FTH1, IL6, APCDD1L, ATP1A2, PPP2R5B, TEAD4, POGLUT2, TRIM59, SALL1, GADD45B, DTX2, PODXL, NPL, MYC, FDCSP, RASL11A, GLP2R, NT5C2, ANKRD33B, TSHZ3, TTK, S1PR3, IL13RA2, CLIC4, MSC, NDRG1, SEMA6D, LSS, TFAP2A, CDC42SE1, TMTC4, ECM1, RPS6KA5, PLET1, GADL1, ATP6V0B, ITGA2, SEMA4D, CCKBR, RHCG, LRIG1, CACNA1D, TRAM2, CNKSR3, AGTRAP, LNX1, RASL12, LYPD3, FRRS1L, ROGDI, PDZRN3, GEN1, TMEM108, CXCL6, P2RX7, TRIL, ZSWIM6, SMC4, PGGHG, CENPK, ATP6V1G1, PRKD1, TF, CSTA, WFDC1, HHEX, ASPHD2, PLAC9, ACHE, F2R, PFKFB3, FBXO2, DISP3, ELL2, CEP128, IDH1, SFRP4, HVCN1, RASSF7, DKK2, SLC11A2, ADAMTSL2, PAQR6, NFKBID, FYN, CCL2, IKBKE, EDN1, NIBAN1, OLFML2B, CKB, SMC2, SGPL1, GARIN5B, GAS2L3, SOX5, DOCK8, TM6SF2, RASSF10, PITPNM3, LRRTM3, GPR84, MFSD2A, ADAMTS6, ASPM, NEU1, ENPP2, SLC7A2, MTSS2, CLRN1, KLF2, SH3PXD2B, AXL, GPAM, NQO1, NES, KCNA1, TSPAN8, COL4A1, COL11A1, EGFL6, ARRDC3, RTKN2, TENM4, ADAMTS14, NFKBIZ, ECT2, NFAM1, FAM107B, CYP1A1, ABLIM1, NPFFR2, RELB, AHNAK, FOXC1, MST1R, CEP70, TNFAIP6, NEXN, COL18A1, DRAXIN, GALNT16, ABI3BP, FZD10, ITGB8, INSIG1, ADAMTS4, COL15A1, DUSP8, EXOC6, ZIC2, MMP12, DIO3, GYPC, NCAM1, G0S2, CTSC, BAALC, MARVELD2, ROR1, LIN9, CAVIN1, PPP1R3C, OSBPL3, PPP1R3B, NET1, PDE8B, PTGDS, HTR1B, SLCO5A1, TNF, SCNN1D, TICAM1, PTGR3, BCL7A, MUC19, RCAN3, IL1B, ACSS3, SLCO2A1, KLF15, CA12, OLFML1, RFX2, ISLR2, NIPAL4, ADORA2A, CHDH, ISM2, TFRC, NFKBIA, CEP85L, THBS2, MYBL1, AP1S2, SLC2A6, BRSK1, PUDP, TMPO, MTCL3, LIPC, TMC4, RTN1, AOAH, C2CD2L, G6PD, MLLT11, ATP2A3, TSHZ1, FBLN1, GLCCI1, ADIPOR1, NT5E, ARSJ, FLRT2, RAB26, RAPGEF5, STC2, TSPAN9, SDC4, PIR, RAB3A, HSPB7, HSD17B14, MOGAT2, CALHM5, CD55, TNFRSF8, PLA1A, CXCL1, CASKIN1, SHTN1, LITAF, GPRC5D, ECHDC1, AMOT, TRIM9, ANXA3, PANK1, ENPP4, CENPF, BAMBI, DES, MEFV, SLCO3A1, PDLIM3, CDC42EP2, CRISPLD1, PIMREG, ACO1, ENTPD3, AKAP1, TRPM2, VASH1, TRIM35, XKR8, SYT7, GGH, TP53I3, MEOX1, BASP1, SCHIP1, IL11, CTSD, MPRIP, RAP1GAP2, AFAP1L2, ESYT3, KIF20B, TECTB, TOPBP1, YDJC, CTSK, ADAM19, PITRM1, ZC3H12A, S100A12, SGO2, B4GALT3, MMP8, FOXP4, MMP13, KIF15, APCDD1, ATP11A, ANTXR1, MYO7A, STS, IRAG1, VNN2, FADS3, PTGER4, MCUB, EMP1, GCH1, HSD11B1, PCGF5, INHBE, ADRA1A, RGS16, SYNE2, CCN5, NFKB1, RNASEK, BLK, PTPRU, CARD10, TCF7, ROM1, FOLR2, TRAF7, OSBPL10, LAMC3, CCL20, KIFC3, SQSTM1, PAQR8, SLC9A7, MYOM2, CALB2, TRPA1, ETHE1, CRTAC1, ITGA6, ARSL, ST8SIA5, NRG1, RPE65, DSTYK, PNPLA2, TRAF2, ATAD2, ADAMTS5, CAPN12, PARPBP, CLDN2, FTL, ANO1, CCN1, SYTL2, TJP2, AARD, THBS1, SLC20A2, CDK5RAP2, CXCL2, PLA2G2A, RNF152, MOB3B, UAP1L1, ATAD5, MAFG, F2RL1, EGR2, TXNRD1, DMD, HTR1D, RHBDD3, FBXO5, CAMK1D

Column: 11010_2023_4779_MOESM17_ESM.csv--genes
Genes (123): AGTRAP, RASL12, RAPGEF5, UBE2D1, BCL7A, PMCH, KCNA1, ACOD1, PNKD, KIF18A, TNFAIP3, SLC1A2, CCL2, RTN1, ADAMTS4, KNL1, PTPRU, BLK, FLNC, RAB39A, FADS3, CXCL12, SAPCD2, NRM, FYN, IL6, ATAD2, AFAP1L2, CCL20, ZC3H12A, AOAH, CXCL6, IL1B, ITGB8, PTCHD1, CEP128, KIAA0408, PITRM1, NPFFR2, SOD2, SLC12A5, HSPB7, CENPK, TNFAIP6, PTGDS, TRPM2, CXCL8, CSF3, PTGER4, HMGB3, MMP8, NES, NFKBIZ, SLC18B1, ITGA6, CXCL1, ZNF367, FANCI, OSBPL3, CXCL2, TRIL, GPR88, SLC11A2, KIF20B, GPR84, ANKRD33B, PLA2G2A, ADAMTSL4, ST8SIA5, WFDC1, BRCA2, IFNAR2, MSC, TRAF2, INSIG1, SGO2, SNCB, VEGFA, RTKN2, GADL1, CFAP161, ATAD5, ABLIM1, SRGN, GLCCI1, SLCO2A1, GPAM, CA12, C1QTNF3, DISP3, EGFL6, ADD2, SLC7A2, VNN2, AARD, PIMREG, IQGAP2, CFB, ARRDC3, PRR16, IL13RA2, ASPM, MLLT11, RIBC2, UMAD1, ZNF385D, SAA1, GNA14, STK38L, IRAG1, PODXL, P2RY14, CHI3L1, MYOM2, SUSD6, APCDD1, SP6, MSH2, IL7, GAS2L3, FBXO5, SMC4, MEDAG

Column: 11010_2023_4779_MOESM18_ESM.csv--genes
Genes (44): PARM1, TNFSF13B, CALCRL, BAMBI, TNC, TIFA, OLFML1, RNF144B, G0S2, EIF2S2, SMC2, C1R, P2RX7, ESYT3, SALL1, FOXC1, MEOX1, NDRG1, CYP1A1, MST1R, LITAF, TCEA3, PGGHG, MUC1, ABI3BP, ENPP5, GPR84, ENOX1, DENND3, GHR, ECHDC1, IL13RA1, PPFIBP2, ENPP1, RAP1GAP2, IL17RB, ACSL1, LRRTM3, MED12L, SEMA4D, ENPP2, CCL13, GLCCI1, ALDH1A2

Column: 11010_2023_4779_MOESM21_ESM.csv--MST1R
Genes (27): BAMBI, PPFIBP2, OLFML1, MED12L, TNC, NDRG1, P2RX7, PGGHG, RAP1GAP2, TCEA3, RNF144B, G0S2, ABI3BP, ESYT3, LRRTM3, CYP1A1, ENPP5, LITAF, FOXC1, ECHDC1, ENPP1, GHR, SALL1, ENOX1, MUC1, ENPP2, IL17RB
